Paper: PMC5364721
Source: Rummagene, which extracts columns of genes from supplementary tables. Genes are given as human symbols even where the study used another organism, and not in the table's order.

Column: 13045_2017_440_MOESM1_ESM.docx-0-Symbol
Caption: reported in our previous publications [8], we developed an experiment-generated data mining strategy (Fig. **1**)  Correlation of mRNA relative expression levels of specific genes with angiogenic potential in human tissues. Simple linear regression was applied to the mRNA relative expression levels (Y-axis) against angiogenic potentials (X-axis) in each group of angiogenic genes (transcription regulators, growth factors and receptors, cytokines and chemokines, and proteases, inhibitors, and others). Table S1. Summary of 163 genes related to angiogenesis
Genes (163): STAT3, IL15, FGF1, MAPK8, VEGFB, REL, ITGB3, HAND2, THBS2, PF4, TEK, IL6, IFNG, IGF1R, PDGFC, CCN2, KDR, TIMP1, COL18A1, EFNA3, CISH, CXCL3, MAP4K4, FOXO3, PGF, CXCR1, FLT1, PTGS1, CNMD, PIK3CG, CXCL9, FOXO1, CD34, ID3, DLL3, MMP2, HPSE, SHH, S1PR1, ANPEP, ARNT, EGLN3, SERPINE1, IL18, PLAU, CXCL12, LAMA5, FGF2, PLXDC1, VCAM1, TRAF6, TGFB1, PLG, STAB1, CSF3, NOTCH2, DNAJA4, ICAM1, PDGFB, ANGPTL4, COL4A3, TNF, SOX2, PTGS2, PIK3CB, NFKB1, CX3CL1, RELA, TIMP2, PIK3CA, TNFAIP2, TGFA, KIT, MAPK1, ITGAV, TIE1, ID1, CXCR4, NOTCH4, CXCL16, EPHB4, CSF1, JAG1, CCL5, EDN1, NAXE, CDC42, FN1, MYC, TGFBR1, EREG, VEGFC, ANGPT2, NRP1, DLL1, CXCL14, ANGPT1, ABCA1, CXCL10, EPAS1, MDK, EGLN2, CCL2, HIF1A, F3, CXCR2, PDGFA, TIMP3, ANGPTL3, THBS1, JUN, FGFR3, EFNB2, IL12A, STAT1, NFKB2, TGFB2, SPHK1, ERBB2, MMP9, ENG, CXCL5, IL10, CXCL1, MMP14, CXCL11, DLL4, CDH5, NOS3, VEGFA, NRP2, VEGFD, PTEN, PROK2, NOTCH1, AKT1, CCL28, LEP, EFNA1, NOTCH3, JAG2, TRAF2, CXCL13, ETS1, PECAM1, CCL11, PTK2, RELB, PIK3CD, HGF, EGF, FGF7, EGLN1, IGF1, JAK2, IL1B, SERPINF1, IGFBP2, KLF4, RBPJ, FLT4, MAPK14, POU5F1
